Paper: PMC11088066
Source: Rummagene, which extracts columns of genes from supplementary tables. Genes are given as human symbols even where the study used another organism, and not in the table's order.

Column: 12920_2024_1897_MOESM1_ESM.docx-0-Approved_symbol
Genes (185): SLC2A2 SDC1 ROBO1 SQSTM1 BBS12 PDE4D GATA2 FAIM CARTPT SUCLG1 HDAC3 SPP1 RETSAT PCSK1 CCKAR GCG LMNA SDC3 LEAP2 PROX1 ANGPTL7 SLC26A2 PROP1 IL17RC TLR5 IGF2BP2 VHL HRG CAPN10 LEPROT MSTN COP1 ERFE FXR1 FGA AMY1B WFS1 ADIPOR1 MUC7 NFKB1 F3 MYT1L PGRMC2 AGT NSD1 SDCCAG8 PTGER3 LEPR DGKD CELA2A POMC ATP10D NR1D2 TNF EXOC6B NR3C1 SERTAD2 ELOVL6 FNDC5 DNMT3A IFT54 HLA-G NOCT IL1RN NHLH2 AMY2B LZTFL1 DCP2 CRTC2 BGLAP PLA2G2E UCP1 IFT172 PRDM16 FAAH ZBTB20 PTPRF NPY5R GHSR KCNA3 ARL13B SLC25A44 TBC1D1 PKDCC H6PD PTGS2 PPARGC1B GPAT3 F2RL1 BECN2 XRCC4 ALMS1 CIDEC P4HTM RNPC3 SLC25A4 LYST RBP1 AMY2A ADRB2 MIA3 ACOT11 MAPK9 LPIN1 SDHA KDM3A NEUROD1 PPARGC1A TMEM18 GPR45 C1QTNF3 PBRM1 MTTP PNRC2 CCK F5 OMA1 IL13 OGG1 NKX1-1 C1QTNF2 CPE HNMT AFF4 CCDC80 GPBAR1 CXCL8 SETD2 AGL SCD5 FABP2 KNG1 GCKR ADCY3 GGPS1 MOG BBS5 AMY1A ZFP69 KDR F12 ADRA2B FOXP1 AMY1C IRS1 APOB CRP UCN IKBKE ZFP57 EIF2AK3 SLC10A7 NCOA1 NPFFR2 CFH SGIP1 THRB KIDINS220 GPD2 CEP19 SPEN CLOCK PDE11A MFN2 BBS7 INSIG2 ACVR1C PROK2 HSD11B1 DPP4 IL6R TRIP12 PM20D1 USF1 GHRL NLRP3 FBXO11 NMU ADIPOQ NR0B2 ALB PPARG NKX2-5 DEGS1 SCGB3A2

Column: 12920_2024_1897_MOESM1_ESM.docx-1-Approved_symbol
Genes (187): CFAP61 OR2W3 BRWD1 CLCN2 CATSPERT UBE2B RABL2A NSUN7 FCGR2A CLDN11 CT55 CETN1 CFAP300 ACTL7A DCXR PIWIL1 TERB2 MSH4 DNAH5 P2RX1 DAZ1 CATSPER1 AR CATSPERE SPATA16 DNAH2 TEX14 STRC APAF1 FKBP6 CADM4 IQUB MNS1 M1AP KASH5 MPZL2 FKBP4 AURKC PRM1 CFAP44 GMCL1 CADM1 TEKT2 CCDC39 CATIP DNAH8 CFAP65 SEPTIN12 USP26 DNAJB13 EMC10 ENO4 KCNU1 MCIDAS DAZL FSHR IFT74 KIT TBC1D21 DNAH17 SPEM1 ABHD16B DNAH10 GK2 FOXI1 BMPR1B HSPA2 PFN4 BRME1 IQCN CCDC34 CAMK4 KATNB1 DPCD MOV10L1 PDHA2 GNPAT EPB41L2 TEX11 CKMT1B CFAP251 CFAP91 BBS1 BCL2L2 CFAP47 DNAH7 PRND PICK1 NR5A1 DZIP1 QRICH2 CFAP52 DDX3Y ADGRG2 PNLDC1 HAUS7 DPY19L2 CCDC62 STK11 CLDN2 TBC1D25 BCL10 SPEF2 RNF212 CKMT1A GGN MDC1 SPOCD1 TDRD9 DMRT1 TEKT3 DNALI1 CSTF2T PGAP1 ARMC12 DNHD1 PTPN11 NANOS3 MAGEB4 USP9Y PRDM9 HSPA4L SSX1 ACR AK7 SYCP2 BRDT CEP112 AKAP3 DNAH9 CFAP69 MSH5 KLHL10 STAG3 ACE DNAH1 BPY2 CDAN1 CCNO POLG TGFB1 APOB CFAP45 TTC21A SPACA1 SECISBP2 TTC29 GMNC FANCM POLL DAZ4 CFAP58 CFAP70 PMFBP1 UTP14C SOX8 AK9 CFAP43 CFTR BBS2 SHOC1 CLDN16 GCNA CFAP74 CTNS TERB1 SPAG17 ADAD1 EGF SUN5 LHB ANKRD31 SPAG6 FOXJ2 ACTL9 DRC1 FBXO43 KHDRBS1 TBC1D20 SNRPA1 CATSPER2 DNAH11 PLCZ1 MEIOB SOHLH1 RPL10L SLC26A8
